Paper: PMC6884695
Gene lists read by software from the paper's tables and supplementary files (Rummagene). Names were converted to human gene symbols, whatever the organism studied; row order is not kept.

Column: NIHMS1540803-supplement-3.xlsx-PTV-Gene
Caption: did find a significant difference when comparing either case group and controls (Table 3; **Table S3**)
Genes (1313): CAD, MLXIP, SLITRK1, SOS1, RAB30, APBB1, LIMK1, MAGEL2, EIF4ENIF1, TMEM108, DDN, RANBP2, HERC1, TASOR, SPAG9, XAB2, CDCA3, MAML1, KIF13A, ESRP1, COPB2, NR4A2, ZNF574, PRR14L, CTR9, IGF2R, ANK1, CALD1, RTN1, NLGN4X, FLT4, DCC, NCKAP1L, CCT5, HIVEP1, PITPNC1, SKAP2, DCHS1, PPP3CB, G3BP1, CACNA2D2, EPHB1, HIP1, FAT3, PPIG, EPHA4, PRDM2, PRICKLE2, UBR4, SENP2, ANK2, FUS, HSPA12A, TJP1, REV1, ARFGEF1, EPHB4, RB1CC1, RABGAP1, ATP6V0A1, NYAP2, PELI2, DNAJC3, RASGRF2, ATP2B2, TBC1D22A, CDH6, DEPDC5, GABRA5, JMY, ORC2, PRKCA, AP3B1, DYRK1B, SETD2, TLE3, MLLT6, CNTN1, AFDN, XPO6, KHDC4, ERBIN, UBXN4, TAF5L, AKT2, NSD2, IP6K2, KIF1B, DNAJC6, MPP1, PKM, HCFC2, ARMC8, SNED1, ARHGEF11, ARFIP2, RAPH1, ERBB2, SLIT2, CLPTM1, ABCD3, NUMA1, USP7, TSG101, STRBP, CADPS2, HUWE1, UBXN7, MAP4K5, RAD23B, SSBP4, CCDC88A, PLXNA2, SMC2, POLR2B, USP51, BNC2, MEF2D, NUP155, CDC37, IPO8, SSBP3, PITPNM2, DDI2, UBN2, TCF7L2, PDGFC, NCOA7, EIF3D, FNDC3A, ARHGEF17, PIAS3, MAK16, CPEB3, LEMD3, TTBK2, GTF2E1, TSPAN5, PPP6R1, TUT7, ZMYND11, SVIL, E2F8, SCAF4, EGFR, AKAP6, CLASRP, UBR2, DPP6, WDR33, KALRN, ESRRG, TOP1, RC3H1, PTPRB, HDAC7, GRIA4, KCNH3, DOP1A, RBBP6, ALCAM, CACTIN, PRRC2A, NAV3, KIF21B, SCAF1, SIK3, SP4, LRP2, CTPS1, PARK7, FLRT3, PPP1R9B, PPIE, PCLO, PRKCH, RIC8B, WWP1, PCGF5, GOLGA2, SNIP1, PPARGC1B, AGAP1, DENND5A, TECPR2, EFHC2, ABHD17B, MED15, ARHGEF1, ASAP1, TRIM33, TCERG1, DNM1, NR2C2, CPE, SENP3, DDX42, LSAMP, MAPRE1, C3, TRIM8, NOS1, SLC13A4, RBM14, DNAJC2, SH3RF3, SPTBN2, BAZ2B, MACF1, PPM1E, DYNC1H1, CAMSAP2, TANC2, MDN1, GLI2, UPF1, BACE1, ZNF644, CRTC3, CCND3, STK39, ACVR1B, USP22, STXBP1, USP10, GABRB2, PDS5B, SKI, ANAPC7, PDE4A, ZMYND8, ZFHX3, PRR12, CNOT2, GRK5, FBL, STAT5B, LTBP4, CIZ1, CDAN1, SRPRA, COL5A2, NCDN, ERC2, ROR1, SCRIB, SYNCRIP, COL11A1, TCF12, KAT7, EEF2, DLST, NFATC4, DLGAP1, SLC7A3, FUT8, LAMC1, OSBP, AGO2, CHD5, HECTD4, PTK2B, DDHD1, ATP5F1B, SF3B3, MTCL2, NOVA1, PREX1, FBXL19, KIF3A, TRIM46, ZZZ3, LMTK2, NF1, DNAJB11, GTF3C2, GNL1, ATRN, FMC1-LUC7L2, HSPD1, COPS7A, SLC12A6, ATG4B, CCPG1, ZNF777, PCNX1, CREB1, MGAT2, SYDE1, DIDO1, OXSR1, PHEX, STAT4, FMN2, SPATS2, SLC6A3, SCUBE3, HIRA, GOLGA3, VEZF1, KDM5A, RASGRP2, TTC17, PABPC1L, ARFGEF3, TLK1, ZBTB4, NEMF, CAMTA2, PRKCG, FNIP1, TUT4, FGD6, CACNA2D3, HSPA8, QRICH1, MICAL3, SLC9A1, CABP1, ABHD16A, NKAPD1, SEMA4D, TULP4, IQGAP1, AQR, TNRC6B, TMEM39A, HP1BP3, HNRNPM, SGK1, NCOR2, RAPGEF4, JPH3, ATP1A3, DENND2A, NLGN2, UHRF2, NBEA, ADAR, PLCB1, GMPS, ZNF133, TNIK, ZBTB17, ZEB1, KCNH4, ABLIM1, PUM1, MAST3, FNDC3B, DDX46, TGFB3, SLC38A4, CERT1, CNTN4, SIRT1, PKD2, IRF4, SMG6, ATAD2, TP63, MTMR3, CHD8, HUNK, DHX9, ECE1, ATP11A, CACNA1E, KIF5C, LRRTM1, ANKRD12, MYH10, WDR47, XPO5, DAG1, SSH2, NFASC, RIPOR2, LRRC41, MAPK8IP1, NCBP3, AP2S1, ATXN2L, TENM2, DMTF1, XKR6, ARPC3, SNRNP200, CCNJ, FER, ZBTB7C, PI4KB, DAB1, VIRMA, ADCY9, TAGAP, PLCL2, NCOA1, ADAMTS2, CYP26B1, KDM5C, PTK2, LIMCH1, PI4K2A, PRMT5, SHANK3, EIF4A2, SCYL2, GFPT1, PIK3CD, ARID1B, FBLN5, PPFIA3, SND1, MED12L, FBXO42, GRIA2, TPR, CNST, CLSTN3, PHF20L1, BOD1L1, ATXN2, CUL9, GRM1, GRID1, DIP2B, NEURL4, G3BP2, KMT2C, WSB1, SLC6A6, DHX8, COBL, PTPRT, CLIP1, MDGA1, RNF220, PLEKHA6, GABRB1, ESCO1, STAT1, TEX264, MTOR, DAAM2, RPS3, CDK19, CIT, BAZ1B, PPP2R5C, ZBTB21, AP2B1, ABTB3, EYA1, ADGRB3, RORC, RASGRF1, EP300, PTPN2, FSTL1, GRM7, CTIF, CLIP2, CADM1, LTBP3, STIP1, TLN1, ATOSA, CSRNP2, PGD, SLC6A1, MAP7, PTPRM, TRPC4, VCL, SGTB, KMT2A, GRIN1, TBC1D10B, DMBX1, ARHGEF12, FNBP4, SAE1, SFSWAP, GPATCH8, ZNF326, CNOT10, ZNF532, AGO4, LCP2, SPATS2L, ADD2, PRICKLE1, TRMT1L, NKD1, HECW1, ANO8, CACNA1I, DMD, CYFIP1, RERE, KIAA1549, STAT5A, PRKAR2A, PDZRN3, POLR2A, SEMA4C, APPBP2, DGKD, FSTL4, GRM3, RAB3GAP2, ARID4A, WEE1, GIT1, SCN2A, RHOT1, ZNF800, SPECC1L, USO1, HYCC2, MCMBP, BACE2, KLHDC10, INTS8, BRINP2, GLYR1, CTDP1, RAP1GAP, DMXL2, CFH, ALB, NFKBIZ, FHOD3, TUBG1, CAMSAP3, CMTR1, NTN4, NACC1, CDC42BPA, UCHL1, NNT, RELN, PHF20, CCT6A, SMC1B, COL2A1, ARID4B, MMP14, USP33, METTL16, CRTC2, COL27A1, PNISR, USP49, ADGRB2, SMARCC2, PSAP, SAMD4B, INTS10, LARGE1, MPHOSPH8, PSMC5, CD79A, ANKRD34A, SENP5, CLSPN, ACAP2, LCOR, ALDH1A1, SHROOM4, EPHB3, CDK12, COPG1, RBM39, SLC12A2, PTPN12, GNAO1, MEST, RUNDC3A, SEMA6D, SPTAN1, ARHGAP26, UNC79, BSN, SLC6A17, EPC2, ST18, TRRAP, MINK1, DPP9, CDYL, NPR2, CREBBP, PIKFYVE, FLT1, DAPK1, ARHGEF3, IGSF9B, MYO18A, POU2F1, KCTD3, ZFHX4, LINGO1, REPS1, LYST, JAKMIP1, GRM5, POLR1B, TRMT5, ASIC1, NCSTN, UBAP2, UBA6, CNOT11, CSMD3, PPP5C, PPP2R3A, LRCH1, CTNND1, LRP1B, TENM3, SCN8A, ODC1, NKTR, ZNF629, SREBF1, PHIP, KLHL2, SMC3, KIAA0232, RNF2, NAA15, IGF2BP2, PDE2A, NUP205, CHD3, SPTBN1, CACNA1G, STAM, MTF1, FNTA, DHCR24, GMEB2, NCOA6, TP53BP1, SMURF1, THRB, TM9SF4, SORCS1, EXOC5, PDE4D, RUSC1, KANK2, UBA3, XPO4, MAML2, GANAB, THSD7A, KRT1, RANBP10, ASH1L, SEMA3A, ARHGAP29, HYOU1, SLC18A2, MAP1A, CPNE6, TASOR2, PHF6, DCP1A, RAB18, FURIN, EVI5L, GOLGA8M, MED13, PSIP1, NFIA, RAB4B, BPTF, RAD51, RYR3, PTCHD1, DHX37, TNS3, ADAM17, ABCF2, SEPHS1, SSH1, PIK3R2, ATP1A1, ADGRF5, OFD1, MBD6, KIRREL3, GATAD2A, ANKS1B, RALGAPB, ZFP91, TYW2, FBXL20, CNOT3, GABRD, HIF1A, DLG5, DLGAP2, PRPF8, AHR, GRM4, PLEKHA5, HCN1, SLIT3, ATG2A, PPRC1, DNAJC13, ACTN1, DBN1, ANK3, DENND1A, DOCK4, TUBGCP3, TRERF1, KDM7A, NOL4L, PRRC2B, SCHIP1, ZSWIM8, PICALM, NRXN1, SPEG, KMT5B, ZZEF1, GSPT2, ZFC3H1, TLK2, UBE2O, SH2B1, KIRREL1, PIK3CA, WDFY3, SYNRG, COL1A2, SRRT, EHBP1, DLL1, PHC3, TMEM131, KIF5A, PXK, PSME3, TRAPPC10, UBE4B, GAPVD1, ELMO1, EFEMP1, SMC5, NSUN2, CERS2, INPP4A, ADCY1, PLXND1, SMC1A, KDR, CCZ1, RAB33B, AGO3, FCHO1, ZNF521, CACYBP, SLC71A1, NCOA3, ESPL1, FCHSD2, MEGF8, PLXNA4, SNW1, DNAJB6, SEC24B, ASTN1, GRIP1, SLC30A10, AP2M1, ZC3H7A, PCSK2, ITPKB, INO80, ATP5F1A, MEX3C, EGLN1, SPTY2D1, RAD54L2, CACNA1B, GNAS, STXBP5, SHANK2, SLC2A14, ZNF618, ARHGEF2, CIC, DCAF15, ILF2, MAP2K1, SOX13, BECN1, ARID1A, ERN1, STAT3, USP19, NDUFS2, INCENP, PTCH1, INTS13, BRWD3, ADCK5, PTPRU, SUPT16H, PTPRZ1, NFATC3, MSI2, KCND2, HEATR1, SLC4A4, LRP8, BCR, DCAF5, SLC25A19, FRMPD4, ATG13, HTATSF1, DAAM1, SIN3B, FRYL, RAVER1, TRPC4AP, PHF2, REV3L, TBR1, MID2, MAP3K12, FBXO28, ZNF512B, MAP3K4, PACSIN1, PCDH17, SMG7, DENND4B, SGIP1, ITPR1, CTNNA2, BRPF3, SLC38A2, PRPF40B, ATP8B2, MYCBP2, ARIH2, RPL3, NOL6, CKAP5, CHRM4, C17orf75, NCAPG2, COL6A1, SMARCAD1, KDM3A, DICER1, YLPM1, MOV10, PRRC2C, GABRA1, OPN5, NUP54, ANKFY1, DOCK11, LCK, KLHL18, ANKRD11, NFIX, JADE2, ARHGAP5, ZNF710, NPEPPS, AAK1, PTPN6, CTNND2, PATL1, PRKCD, PIK3CB, RC3H2, SIPA1L3, PSMA5, OSBPL8, NOP56, ZFYVE9, DSCAML1, TNRC18, KMT2D, NPAS1, TNRC6C, DOCK2, CLASP2, DYNC1LI1, BCL9L, SEMA6A, NR5A1, GNAI1, ARAP3, RIF1, ACTN2, ZDHHC14, FCF1, ARRB1, MAPKBP1, GRM2, PLCB3, BAZ2A, SMARCD2, TRIO, EDC4, CCT8, SETDB1, IVNS1ABP, BRINP1, TUBB3, BRWD1, TMEM132D, NRXN2, SLC4A1, PIK3C2B, SSBP2, MAP3K9, ZNFX1, PSD, SEMA3F, SNX27, GLUL, SF3A1, PAXBP1, ZNF687, DST, FCHO2, TMEM63C, PPP1R13B, FLNC, CLCN7, PSME4, NODAL, FGD5, CYC1, ZNF407, FRY, SRGAP1, RUNX1T1, GLIS2, RND3, CRY2, RNF123, ZRANB2, RBM5, RAP1GAP2, CUX2, USP5, ATP13A3, ADGRL3, HECTD1, MAST1, PRKD2, SIK2, QSER1, ATAD2B, AP3B2, MYO9B, GABRG3, SRCIN1, BMS1, PBX1, MARK2, RAI1, HOXA3, MTMR12, MYEF2, DENND2B, ZNF536, TEX10, CHMP7, MET, FARSB, NRXN3, EIF5, FOXJ2, TPX2, CACNB1, DOCK9, RFX4, SLC4A8, ATP13A1, RPS10, XYLT1, KCNQ4, PPARGC1A, MED1, ROCK1, MYH14, STARD7, TPP2, BBX, CADM2, RMND5A, NR3C2, MORC2, NUP214, ADAM10, CALCRL, POLR1A, UBE2Z, DOCK3, PSMD11, MRC2, USP25, KCNQ5, ARHGAP32, GCN1, SLC38A5, USP15, EIF2B5, FZD4, LARP4, PRDM10, CUL2, TLN2, PLCG2, FXR2, PHKA2, LRP1, BAG6, TMEM9B, NDST1, FBXO3, MEGF10, SLC24A3, NSD1, PDPK1, RNF40, ERLIN1, GON4L, MPPED2, MFSD2A, RXRG, FNIP2, SOX6, GRID2, RDX, ACACA, HDLBP, IGSF3, KAT2B, PTPN14, ANO1, PLEKHO1, AFF3, ADGRL1, COL12A1, FGF8, HDAC9, SNX2, PDZD2, CSF1R, FOXN1, TMEM165, BRD7, BCAR3, PRKACA, SLC30A4, SIPA1L1, PLK2, MTA2, MYT1, KIT, RICTOR, ACLY, RABEP1, CHRM3, KCNQ3, ZNF711, NTRK3, ADGRL2, FBXO41, PLXNC1, PTPRK, VPS13D, ERBB4, GRIA1, PHACTR3, SBNO1, LLGL1, DDB1, SRGAP3, SH3GL2, COL11A2, ARFGEF2, LUC7L3, ASTN2, CA10, PTPRA, HINFP, DCAF10, WNK1, CELSR2, PML, ARID5B, JAK1, OSBPL9, COLEC12, CHD9, CDH9, PITPNM3, B4GALT5, ZNF628, F2, EZR, RPTOR, ELOVL5, SUGP1, RSPRY1, BICRAL, CHD6, HSPA14, PAPPA, MFN2, PRKDC, PRKCE, EPAS1, DGCR8, FBRS, IL15, NMNAT2, RUSC2, STK40, HERC2, HSP90B1, LBR, TENM4, FADS2, SMARCA4, PPP2R2B, SLTM, FOXJ3, ROBO2, SREBF2, SIPA1L2, PRLR, DYRK2, AHCYL2, BLTP3B, EPHA6, GTPBP1, SETD1A, CACNA1D, KLHL3, LIN54, SPAST, HNF4A, FMNL1, RPS6KA5, PAN2, RBM15, CORO1C, SNRPA1, CTNNA1, AP4E1, DLGAP4, EP400, XPR1, VPS4A, TNR, USP47, GABBR1, ONECUT2, XPO7, ZC3H13, TNPO2, IQSEC3, SMAD5, UBN1, SLC39A10, FOXN3, ARHGAP6, NEGR1, SLC38A1, CSNK1D, ARRDC3, LEPR, MAP4, LRP6, ITGA5, LRRC4C, STOX2, PLXNA1, PELP1, USP42, CPT1A, RAN, ABR, WNT5A, HOMER1, LRRC8A, OSGIN2, ZFR, SRSF6, ARHGEF7, NAF1, DLC1, DDX4, DLGAP3, MORC4, PRPF38B, FOXP1, TOPORS, LRRTM2, ACIN1, DNMT1, PAK5, HDAC5, PTBP3, DHX36, TAB3, CUL5, NUCLEOLIN, TMEM131L, SPTB, FAT4, PDE8B, RFX3, MIER2, KDM2A, ASH2L, MAGI1, TNRC6A, AFTPH, NMT1, COPS5, XPOT, GIGYF1, DVL3, EYA3, UBR5, CHD4, HBS1L, NPAS2, IKBKB, MYO9A, NFKBIA, ARIH1, MTPAP, RAPGEF5, DPP8, BRD2, MBD1, SON, ZNF827, JAK3, ZNRF3, KIF26B, RBL2, YEATS2, SCAF11, SHANK1, DRG1, ADAD1, ITSN1, FLCN, NUP188, SKP2, IPO11, INTS3, FGFR1, LRRC25, FAM135B, ATP2B1, NCOR1, SART3, PTK7, GABRG2, SCN3A, DMXL1, SLC25A25, CELF4, L3MBTL3, ADGRA3, VCP, LHX2, RALGPS2, ZNF445, ASXL3, MAP3K13, TSHZ1, SPEN, GRIK2, FBXW2, ZC3H7B, CACNG3, FLNA, INO80D, EML1, CBX8, NFIL3, DAZL, CELSR1, ZNF592, STIM1, USF3, MEPCE, UBTF, KSR2

Column: nihms-1540803.nxml--Gene
Caption: ID, 1 ASD+ADHD with ID, none in Danish controls, and only 4 in gnomAD (**Table 4**)  Top 15 constrained genes in rare PTV analysis, ranked by two-tailed Fisher’s exact p value comparing case (n = 8,340) total to combined control+gnomAD (n = 49,781) total variant counts.Cases include all samples with an ASD and/or ADHD diagnosis, regardless of intellectual disability status. Controls include all control samples as well as non-Finnish Europeans from the non-psychiatric exome subset of gnomAD. Only genes with pLI ≥ 0.9 are shown. P values are also given for comparison of cases to Danish controls (n = 5,002) before combination with gnomAD. “ASD dn” denotes number of published rare de novo PTVs in ASD (SSC+ASC data, 3,982 probands)14. “DDD dn” denotes number of published rare de novo PTVs in the Deciphering Developmental Disorders study, which examines intellectual disability/developmental delay (4,293 probands)20. Note that SCN2A has 4 PTVs listed in Table 2 but only 3 listed here because one fell 2bp outside the consensus high-confidence region used when combining with gnomAD (Methods). OR = odds ratioMAP1AZNF536SPTBN1ANKRD11MAGEL2RAP1GAP2SLC2A14RAI1TNRC6CGLULSCN2ASTAT5BZEB2DYNC1H1HSPA12A
Genes (15): SPTBN1, ZEB2, ANKRD11, RAI1, ZNF536, TNRC6C, SCN2A, SLC2A14, HSPA12A, MAP1A, MAGEL2, GLUL, DYNC1H1, STAT5B, RAP1GAP2

Column: NIHMS1540803-supplement-1.docx-4-Gene
Caption: 9A full list of authors can be found in the **Supplementary Note**
Genes (15): SMAD2, CYTH2, CHD2, SRP9, KCNB1, CDK5, PAX5, ATF7, LTBR, HNRNPU, ZMYM2, CCAR2, KCNJ6, PIK3CD, GPHN

Column: NIHMS1540803-supplement-4.xlsx-Mis_Table-Gene
Caption: ASD+ADHD with ID, none in Danish controls, and only 4 in gnomAD (Table 4; **Table S5**)
Genes (954): FBXO31, RXRG, CRTC1, NR2E1, IGF1R, LHFPL3, SF3B4, KCNE4, LRRC4B, ZMYM3, DUSP1, RBM22, GFOD1, GAPDH, UBA52, TNPO3, HSF2, SIRPA, RPL17, TRHDE, BRPF1, RPS29, AGBL5, TOP2B, C6orf136, PIK3CD, PDE4D, FDX1, SHANK1, UBE2E1, UGT2B15, KLHL7, UBE4B, GHSR, GCC2, ATP2A2, ZNF213, VPS35, ENC1, ANKRD13B, MED12, KDM3B, TERF2IP, EIF4H, ZNF532, FBXL3, SP4, ADRB3, FRG2, TUBGCP4, RBPJ, HNRNPR, SMARCD1, SLC7A5, CSF1R, ZMAT4, SBNO1, NOTCH1, ACTN2, PURA, BHLHE22, ASAP1, SRSF1, ASF1A, NFIC, POU3F4, RUNX3, GTF3C2, NPR2, NCKAP1, KAT7, PPP3R1, ATP1B1, DNM1, RPLP0, AKT3, SCN1B, ST7, SEMA3F, RHOXF2, MYBL2, KPNB1, SPAST, ZNF672, NDST1, GABRA2, GNB1, ZNF777, PICK1, TTC9, RTN4RL2, MAP3K5, SLC25A14, NMT1, KRT6A, ZFAND5, ZNF319, EIF3H, KCTD1, FBH1, PRKCA, REST, CCNT1, ARPC4, PSMD2, TMEM178A, PTPN11, ITCH, RAB6B, RASA4B, CNR1, VPS13A, MAP4K4, STT3A, KCNH8, USP54, SUPT6H, NEDD8, CARM1, NR4A2, KRT86, SPCS2, CABLES1, DUSP5, PXN, JAK1, PSMC3, CT83, FAM120A, TUBA1B, GABPA, HTR2A, EIF5A, DESI2, XPR1, DCX, NAA25, BANP, KDM3A, MEF2C, C9orf40, FOXP2, TM9SF4, PLPPR4, RUNDC3A, XRCC5, HNF4A, BRD3, NAGS, KIDINS220, ACTL6B, NF1, TCF12, WIPI2, TBXT, CBLN4, FMNL1, SRP54, PLEKHM1, TNFSF13B, ILKAP, SORCS1, WNK3, COPS3, TRPC7, ARF6, DDX23, RBPMS, DIRAS3, H2AC8, RAB11FIP2, XPO7, MMP16, LRRK2, ATG13, RAB7A, DCAF5, SMARCAD1, PRH2, PLEKHA5, ZXDA, FURIN, KDM5A, RAD54L2, BAZ1A, KCMF1, ANKRD46, SFSWAP, C1orf122, SART1, FNIP1, MED24, SP2, CTNNA2, NAA10, PPIA, DZIP1, SOX17, RAPGEF1, RPS6KA3, NSD1, PSMB10, KDELR1, FADS2, BMPR1B, TSSK6, FOXP4, KCNK9, CARD11, ABCA1, ZNF324, TOMM22, TAF15, CSNK1D, LRRTM3, MED13L, CDK19, MAP3K12, ADIPOR1, MEAF6, RBM17, H2AX, MACROH2A1, KCND2, MRM1, ANKRD52, KAT8, KDM7A, STRBP, IKZF4, EIF4A1, HS6ST2, CACNA1D, SLCO3A1, VIRMA, PLK2, NDFIP2, RARG, PRSS16, RASL10B, EIF4G1, DLX1, FOXK2, CACNA2D2, KCNH1, WDR26, SMAD2, PRMT6, KIF3B, ZNF366, PITPNM2, TNS3, MRFAP1, SSRP1, MYB, MKRN1, TRPC5, KCNS2, FMC1-LUC7L2, VPS39, RNF113A, LZTR1, KDM1A, UBE2V1, UBE2E3, IQSEC2, ACHE, DHX37, SPIN2B, KDR, ELAVL3, CFL1, KCTD13, RPL38, USP49, AGPAT1, PHACTR1, ZMYND11, PPIG, ARL8A, DLGAP3, ACTR3B, KMT2B, ATP6V1B2, H2AC21, KLHL15, SLC7A1, LIX1L, PLCG2, AMPH, P2RY8, USP46, FEZF2, STRIP1, ZNF148, TRIM27, STAT1, SRGAP1, SARM1, SMARCC2, SAMD8, KLF7, LNX2, CSNK2A1, FGF17, UBE2N, CYTH2, CAMK4, MYO18A, BHLHE40, GPC3, UBE2Z, HCN1, WDR24, SCNN1G, PRPF19, PITX2, AGAP3, PRLHR, CDCA7, ELAVL1, CYP26B1, AFDN, THRB, ZYG11B, ZBTB18, PHF20L1, AK4, TPCN1, MAGOHB, ZNF324B, C11orf68, HIRA, OLFM1, RADX, HBP1, ACACA, DPYSL2, GRAMD1B, HOXB6, NFIA, OR3A3, BLTP1, AGO2, RPRD1A, PREX1, RBM15, RNF40, CARD10, DDX42, LPCAT4, GPR34, PBX3, DYNC1H1, EML1, PPM1E, QRICH1, WHRN, CCDC74A, NEDD4L, CREBBP, KBTBD6, NLGN2, USP33, ATP2C1, FZD7, UBE4A, PRDM10, NCSTN, RAF1, MYO1F, NR3C1, VPS28, TEF, HOXD10, AICDA, SCN1A, PLEKHM3, PSENEN, PCYT1B, UBE2R2, MPPED2, ARHGEF1, YWHAE, PHLDB1, SSBP3, GPHN, SUV39H1, ASTN1, CPSF6, CREB1, PLXNA2, MCOLN1, SINHCAF, LONP2, FGF7, RACK1, EFTUD2, CHD7, SLC25A42, GALT, MEF2D, NPAS3, KCNJ4, RAB35, KLF13, TUBB3, SIGMAR1, TRIM37, CXXC1, NCK2, GATA4, RSPRY1, GNAT1, DCTN2, FTH1, GABRB2, WDTC1, RASA1, INO80D, CDV3, ATP6V0B, PCSK5, MSANTD2, POLR2H, CAND1, SLC2A13, PDSS2, GRIN1, SPPL3, CMTR1, TBCEL, RHOBTB1, H2AC25, AGO1, HNRNPD, MID1, MAP4K3, KMT2A, GMIP, RBBP6, RHOC, RIMS4, MAP2, SF3A3, EXOC8, ELOVL6, NRXN2, FNBP4, C22orf42, WNT7B, SNW1, LATS1, SLC38A5, SVEP1, TUBG1, PRKCB, FGFR1, RUSC1, ADCY6, CUL4B, SLC6A1, POLR1B, HECTD4, IPO5, FGF9, FAM50A, UBE2K, MET, SLC2A14, TCF7L2, DRD1, PDE6D, ATP10A, NCBP1, GLS, PAX8, MAPT, ADCY1, H2AZ1, GRIA4, PTGER2, SAT1, ZNF362, CSNK1E, SMTN, CNOT3, GRIN2A, EIF2S2, PPCS, HDAC3, MFN2, MADD, KCNJ8, ZFP91, PURG, DHX15, SLC30A10, TGIF2LX, ITGAL, DDX39B, CTDNEP1, ARHGAP21, KDM6B, LTBR, KCTD2, TNR, ORM1, CFLAR, GTF3C4, HNRNPA2B1, RNF123, H2BC15, IQGAP1, FAM219A, AKT1, AP1M1, YLPM1, RHOH, STRN4, OSBPL2, CELSR1, SMC1A, PPP1CC, SCAF4, SLC4A10, ATP6V0C, AP1B1, CHD6, PDK3, PSMC1, PDZD8, NACA, COX11, TMED10, NPAS4, CARNMT1, AP2S1, DMWD, YPEL4, DDX27, KCNIP1, KHSRP, TRPC4, NR2F2, INTS6, U2SURP, PAX2, EIF2S1, FOXP1, PSMD1, POLE, HDAC8, DEAF1, DYRK1A, CCDC88A, SV2A, QSOX2, NIPSNAP1, LTA, RAP2B, CHD3, KCNV1, ZDHHC18, OTX2, SPRYD3, CFAP20, MST1, ADGRB2, PHF8, CHD2, MIB1, RPL21, CNBP, OGFOD3, SIK3, KPNA3, CELF2, H2BC12, ZBTB1, SGF29, ZC4H2, MSN, INTS3, GRIA2, KCNAB2, PRPF6, PYGL, NRP2, KLC1, MACO1, SP6, CCNJ, RPS13, IGSF9B, HUNK, SMARCA4, EIF5B, MFAP1, SNRNP40, UBE2S, ATP1A3, MACROH2A2, ARHGEF3, MAST3, IL1RAPL2, LPAR1, CUL9, UBA2, PRKAR1A, RBM6, RCAN2, POLR2I, PDE8B, BCKDK, GJA3, KCNT2, SLC2A3, DIP2A, CDC42, DOK1, CLEC16A, HPRT1, ERLIN1, APPBP2, ZMYM2, LYN, APBB1, GK, GRM5, SRRM1, MARCHF5, SMPD4, ELOVL1, KPNA1, PAN3, DAGLA, CDK5, SIPA1L2, CLCN4, CYRIA, KAT5, SRSF3, ROCK2, OSBPL8, RP9, ULBP2, SLC5A7, CNOT8, TTC13, LSM11, CDAN1, MIA3, PPM1D, AEBP2, DMTF1, WDR37, ABCB7, DHX38, RSRP1, SLC27A2, CPEB3, ABCC9, KCNMB3, SIN3A, SLC4A8, PLEKHF2, SOX13, SLC12A2, WDR5, WDR70, TAF5L, JAK3, DCAF12L1, RPRD1B, HNRNPA1, MAPK9, AMIGO1, SLC8A1, CCAR2, IKZF2, ITPRID2, LONRF1, SNU13, RHOA, DCAF15, LGI1, USP48, GABARAP, BAZ2B, PRKCI, GABRA1, TFAP2A, SCN8A, KATNB1, PTPRT, PRPF8, LCK, CYTH3, NTRK2, NFYB, ZNF385A, SREK1, G3BP2, ANKH, DDA1, DAB2IP, BRI3BP, ALDH18A1, PPFIA2, AFG3L2, NRG2, ARIH2, RBM5, RFX2, TET1, KLHL31, HAS2, GPR4, ING1, WNT3, HNF1B, BRAF, HRH2, USP11, GNB4, LRCH4, TET3, ARID2, SLC17A7, PRKRA, EIF4A2, TMEM164, MEIS2, ATF7, KCNH4, FBXL14, GPATCH8, MKLN1, RPL15, TMEM107, NPHS1, RFX3, SAMTOR, MAPRE3, ARF1, NXT1, SOX14, STX1A, PSMC2, WDR47, LRP4, STAT4, HNRNPA0, GPN2, UCK2, ACOX1, CCN2, CCNL1, HOXA11, SRP9, NEBL, KHDRBS3, LEF1, CORO2B, UBE2Q1, RBM10, HOMER1, EIF2AK4, KLHL26, CCR7, PAX5, NIPBL, ATP4A, ACLY, PCF11, KLF12, NOL4L, ABL2, ZNF587, RAB3A, FRMD4A, CLEC3B, FHOD1, DLL3, TAFA2, TNRC6A, SYK, SOX11, HAND2, MARK2, HNRNPH1, MED23, ELK1, KCTD10, ITPKA, LRWD1, MPPED1, VPS13D, PPM1G, ARIH1, HECW2, USP22, PCDHAC2, TOMM20, DNMT1, KLHL20, KDM5B, SUV39H2, NRXN1, NRG3, SIX5, TM9SF3, KAT6A, TRPM3, UBE3A, ZNF746, REEP1, MAP3K7, NFKBIE, ATAD5, PPP1R8, METTL9, PDGFRA, FBXW11, KCNA1, KCNH5, DLL4, ELAVL4, NPAS2, ATP6V0D1, CRAMP1, SF3B3, KLHL2, EPHA10, CCNP, DHX8, CHPF, KL, ONECUT1, ADAR, CELF5, ADCY2, GADD45A, RRM1, EYA3, FAM50B, RAB6A, YJU2, CALM1, ZC3HAV1, PSMD14, PDS5B, SCAI, TNIK, KCNB1, GLYR1, TUBA3C, CAMSAP3, GATA2, KCNJ6, PRKAG1, YWHAH, TBC1D10A, KCNC4, CAMK2G, CACTIN, REEP2, SEC63, ARFGEF1, CELF1, PDLIM4, GRIN2B, ASH2L, HNF1A, BAZ1B, HNRNPU, MACF1, PRPF38B, OCLN, SMC3, SPSB1, STAT3, PPP2CA, SNX27, RGL1, VMA21, KLHL13, LGALS9, NUMBL, ETV5, SLC9A6, MEPCE, KCNJ2, MLF2, ZNF12, ITGB4, PPP4C, CAMK2B, AMMECR1L, KCNA2, PRMT8, GDI1, XPO4, WDR45, ABCF1, MDGA1, CSNK2A2, CELF3, BACE1, HIVEP2, OPHN1, TRIM7, MAP2K7, RELN, GLI3, EHBP1, TRIO, MYL12B, MSI2, NPTN, CRK, CTDP1, DCAF7, SLC6A2, KIF5C, PTK7, DCAF8, NTNG2, PRKD2, CENPB, RAE1, GFRA2, DDX19B, KIF3A, KDM2A, TMEM200B, CUL3, PIWIL1, DPM2, ADAMTS10, ILRUN, EPB41L1, DUSP4, CENPE, PPP2R1A, SLC6A8, ZNF821, FBXO11, PTPN1, ATRN, CDC20, GBA1, HECTD1
